Source: Rummagene, which extracts columns of genes from supplementary tables. Genes are given as human symbols even where the study used another organism, and not in the table's order.

Genes (41): ABHD1, ACADS, ACKR1, ADAR, BAZ1B, BCL7B, C12orf43, CABP1, CHRNB2, CRP, DUSP23, FCER1A, GCKR, HNF1A, IL38, IL6, IL6R, LEPR, LEPROT, MLEC, MLXIPL, NLRP3, OASL, OR10J1, OR10J5, PREB, PRR30, RAB13, SHE, SLC27A3, SMIM29, SNX17, SPATA31H1, SPPL3, STEAP1B, TBL2, TCF23, TDRD10, UNC119B, ZNF512, ZPR1
Column: 41598_2024_84466_MOESM1_ESM.pdf-6-Ensembl_ID; 41598_2024_84466_MOESM1_ESM.pdf-6-Gene

Genes (11): APOC1, APOC2, APOC4, APOE, CLPTM1, NECTIN2, PLTP, RELB, TOMM40, ZNF296, ZNF335
Column: 41598_2024_84466_MOESM1_ESM.pdf-7-ENSG00000169856; 41598_2024_84466_MOESM1_ESM.pdf-7-ONECUT1

Genes (11): ACKR1, ADAR, C12orf43, CHRNB2, ETS2, IL6R, NECTIN2, NRBP1, OASL, P2RX4, UNC119B
Column: 41598_2024_84466_MOESM1_ESM.pdf-9-eQTL_gene

Genes (6): ADAR, GCKR, IL6R, NECTIN2, OASL, P2RX7
Column: 41598_2024_84466_MOESM1_ESM.pdf-9-Nearest_gene

Genes (29): ACADS, ADAR, APOA5, APOE, CABP1, CBLC, CLPTM1, CRP, DUSP23, FCER1A, FCRL6, GCKR, GTF3C2, HNF1A, IL38, IL6, IL6R, LEPR, MLXIPL, NECTIN2, OASL, P2RX7, PTPN3, RGS6, SHE, SPPL3, TOMM40, TOMM7, ZNF335
Column: 41598_2024_84466_MOESM2_ESM.xls-Data_S1_SNPs_asso-Unnamed_3

Genes (131): ABCG2, ABCG8, ADCY3, ADCY9, AFF4, AK5, AK7, AKAP6, ALDH1A2, ANK3, APOE, ARHGEF28, ARPP21, ARSB, BABAM2, BAZ1B, BIN1, BMAL1, BMPR2, CBX6, CCDC171, CELSR2, CIT, CRK, CTNNA1, CYFIP2, CYP26C1, CYP2W1, DDB2, DOCK7, DPF3, EBF1, EML3, ENTR1, EXOC6B, FARP2, FBXL17, FOSL1, FOXP1, FTO, GALNT2, GCKR, GNG7, GPR137B, GTF2I, GYS2, H2BC5, HGFAC, HLX, HNF1A, HSPA12A, HYKK, IL1R1, IL1RN, IL4R, IL6R, IP6K2, ITPR1, JOSD1, KCNB2, KCTD8, L3MBTL3, LEPR, LIME1, LINGO1, LINGO2, LIPA, LPA, MAML3, MC4R, MIB2, MICAL3, MIMS1, NCOR1, NEURL1, NFAT5, NFE2L2, NLRP3, NPC1, NR1I2, NTM, NYNRIN, OPA3, OPRL1, ORC3, PCDH17, PDE10A, PDE4B, PEX14, PGM5, PPL, PPP2R2D, PRORP, PTBP1, PYGB, RANBP17, RARB, RERE, RGS17, RGS6, RPS6KA1, RTN4RL1, SALL1, SBK1, SCAF11, SLC17A8, SLC38A4, SLC6A9, SOX5, SPHKAP, STAT3, STEAP1B, TAF4, TBL1XR1, THRB, TIMM29, TM6SF2, TMCC2, TNFRSF1A, TNIP1, TRERF1, TRIP12, TRPS1, TSNARE1, VMP1, VWC2, WSCD2, ZFPM1, ZFPM2, ZMIZ2, ZNF644
Column: 41598_2024_84466_MOESM2_ESM.xls-Data_S3_Validatio-Unnamed_4

Genes (116): ABCG2, ABCG8, ADARB1, ADCY3, AKAP6, ANK3, ANXA4, ARHGEF28, BAAT, BAZ1B, BIN1, BMAL1, BMPR2, CAMKK2, CBL, CCDC171, CDHR3, CELSR2, CHD7, CLPTM1, CRK, CTNNA1, CYFIP2, CYP2W1, DDB2, DNAJC6, DPF3, EIF4G3, FANCA, FARP2, FBXL17, GALNT2, GBX1, GCKR, GPR137B, GTF2I, GYS2, HGFAC, HLX, HNF4A, HSPA12A, HYCC1, HYKK, IGF2BP1, IL1R1, IL1RN, IL4R, IL6R, ITPR1, JAK1, JMY, JOSD1, KCNB2, KDM2B, LIME1, LINGO2, LIPA, LTA, MAML3, MBNL1, MEIS1, MIB2, MICAL3, MIMS1, NCOR1, NEURL1, NFAT5, NFE2L2, NLRP3, NPC1, NPEPL1, NR1H4, NR1I2, NSMCE2, NUCLEOLIN, NUP210L, NYNRIN, ORC3, PACS1, PCDH17, PDE10A, PDLIM2, PEX14, PGM5, PLA2G6, PPP2R2D, PRORP, PTBP1, PYGB, R3HDM2, RARB, RBM25, RBMS2, RGS17, SLC38A4, SNAPC4, SOX6, STRN, TBL1XR1, TFEB, THRB, TLK1, TM6SF2, TMCC2, TNFRSF1A, TNIP1, TRIP12, TSNARE1, UBR2, UVRAG, VMP1, VWC2, WWOX, ZBTB7C, ZFPM1, ZMIZ2
Column: 41598_2024_84466_MOESM2_ESM.xls-Data_S4_Validatio-Unnamed_4

Paper: PMC11696572
